Paper: PMC4523822
Gene lists read by software from the paper's tables and supplementary files (Rummagene). Names were converted to human gene symbols, whatever the organism studied; row order is not kept.

Column: Table_1.XLS-Sheet1-gene_name
Caption: Click here for additional data file
Genes (36): ASXL1, BRAF, CARD11, CEBPA, CREBBP, DNMT3A, EZH2, FLT3, GNA13, H1-4, HLA-A, IDH1, ITPKB, KIT, KMT2D, KRAS, MYD88, NPM1, NRAS, PDSS2, POU2AF1, PTPN11, RAD21, RPS15, RUNX1, SF3B1, SMC1A, SMC3, SRSF2, STAG2, TNF, TNFRSF14, TP53, U2AF1, WT1, XPO1
